Gene lists read by software from the paper's tables and supplementary files (Rummagene). Names were converted to human gene symbols, whatever the organism studied; row order is not kept.

Genes (202): ADAMTS6, ADCY9, ADD2, ADRB1, AFF3, AGO1, AKAP6, AKR7A2, ANKFY1, ANKH, ANTXR2, AQP1, ARHGAP15, ARHGAP24, ARHGEF26, ATP2B1, ATXN7L3, AXIN2, BACH2, BAHD1, BCL9, BEND4, BICRAL, BRI3BP, BRWD1, CACNG2, CALB1, CALM1, CAV1, CBX3, CBX5, CCDC178, CCER1, CCNG2, CDH2, CELF2, CEP162, CHD7, CHTF8, CKS2, CLASP1, CNOT2, CPLX2, CRADD, CREB5, CREBL2, CREBRF, CTC1, CTNND2, DENND10, DGCR2, DHX33, DIPK2B, DLG3, DNAJC3, DPY19L3, DYNC1I1, DYRK1A, EBF1, EDA, EFHC2, EIF2AK3, EIF4E, ENPEP, FAM133A, FAM53C, FAXC, FMN1, GABRB3, GARRE1, GDE1, GFRA2, GMNC, GNRHR, GPATCH11, GPR26, GRHL1, GRIA1, GSK3B, GTF2I, H2AJ, HAUS6, HCAR2, HIPK1, HIPK2, HNRNPA3, HOMEZ, HS3ST1, HTR2C, HTR7, HYCC2, IP6K1, JARID2, KCNAB1, KDM5A, KLHDC10, LMNB2, LPIN2, LRATD1, LRRTM2, MAFK, MAGI2, MAP3K2, MATCAP2, MBNL3, MC2R, MCCC2, MED4, METAP2, MEX3C, MIER3, MSH3, NACC2, NDFIP1, NEO1, NFIA, NFIB, NHLH2, NIPBL, NRK, NRP2, NUP153, NUP50, OLFML2B, PALM2AKAP2, PAPOLG, PCBP2, PCDHB5, PDPK1, PIK3C2A, PIM1, PLAGL2, PPP1R11, PRKCE, PSD3, PTCH1, PTGR3, PTPRD, PURB, PYGO1, QTRT2, RAB31, REPS2, RGS7BP, RORA, RRP8, RTKN2, S1PR3, SCN3A, SEMA6A, SEPTIN7, SERAC1, SH2B3, SHISA9, SHOX2, SIAH3, SKIL, SLC12A2, SLC17A8, SLC24A2, SLC38A2, SLC43A2, SLITRK5, SPOCK2, SPTY2D1, SRRT, STYX, SYT11, TAF9B, TAOK1, TEAD1, THRB, TLK2, TMBIM4, TMEM132D, TMEM182, TMEM242, TMEM33, TMTC3, TSHZ2, UNC5B, USP48, USP54, VPS53, WASF3, WBP1L, WWTR1, YAF2, ZBTB21, ZBTB40, ZC3H10, ZCRB1, ZFP36L1, ZMYM2, ZNF480, ZNF697, ZNF701, ZNF763, ZNF770, ZNF816, ZNF85, ZSCAN31
Column: Data_Sheet_2.xlsx-Supplementary_Table_S1-Supplementary_File_2
Caption: miRNAs remained after filtering for loci mapping to other RNA genes (Supplementary File 1, **Table S1**)  Click here for additional data file

Genes (425): AADACL4, AASS, ABCC6, ABT1, ACER3, ACSBG1, ACSL4, ACVR2B, ACVRL1, ADAMTS4, ADARB2, ADD2, ADGRL2, ADH1C, ADRA2B, AFF4, AGBL3, AGBL5, AGO1, AKAP6, AKR7A2, AMER1, ANAPC16, ANK1, ANKFY1, ANKH, ANKRD13C, ANKRD50, ANKRD52, ANO1, ANTXR1, AP3S1, APBB3, APPBP2, ARHGEF26, ARL2BP, ARL4C, ARRDC3, ASB7, ASB8, ATF7IP, ATG14, ATP5F1E, ATXN1, AVIL, BAIAP2, BBS9, BBX, BCL2, BCL7A, BECN1, BEND4, BICD2, BKGD, BPTF, BRI3BP, BRWD1, BRWD3, C10orf88, C1QTNF2, C21orf91, CACNB4, CACNG2, CALM1, CAST, CBFA2T3, CBLL1, CBX5, CCDC178, CDC27, CDIN1, CDKN2B, CEP63, CEP97, CFAP91, CHST11, CHUK, CIZ1, CLCN6, CLHC1, CLIC6, CLMN, CLOCK, CNTD1, COL12A1, COL27A1, COLEC12, COX15, CPEB2, CREB3L2, CREB5, CREBBP, CRTC1, CTBP1, CTC1, CTDSPL, CTDSPL2, CTNND1, CWF19L1, CXorf66, CYB5B, DCC, DCDC2, DCUN1D5, DCX, DGAT1, DIXDC1, DLGAP2, DNAJB9, DNAJC18, DPP3, DTD2, DTL, DYRK1A, EFNA5, EHHADH, EIF4B, ELAVL3, EME1, EMP2, EN2, ENY2, EPCIP, EPHA5, EPM2AIP1, ERBB4, ERC1, ESRRB, ETV1, EVA1A, F8, FAM131B, FAM13A, FAM168B, FAM229B, FAM53C, FAXC, FBXO45, FGF12, FGF2, FMN1, FMNL3, FMO2, FOXA2, FRMD6, FRMD7, FXR2, FZD3, GALNT13, GARRE1, GK5, GLIPR1, GNRHR, GOLGA1, GOLGA4, GPR82, GSK3B, GTF2I, H3C6, HACD2, HAUS6, HELZ, HM13, HNRNPDL, HNRNPU, HOXC13, HS3ST1, HTR7, IFT22, IGSF6, IKZF2, IKZF4, IMPACT, IMPG1, INSIG2, INTS6, IRF1, KANK4, KCNAB1, KCNN3, KDM5A, KHDRBS1, KIF13B, KIF19, KLF9, KLHL15, KLHL28, KLHL5, KPNA1, KPNB1, KRAS, LGSN, LIX1, LPIN2, LPP, LRFN1, LRRC55, LRRC8C, LRRTM2, LRRTM3, LTA, MAF, MAGI1, MAP3K2, MAP3K20, MARCHF1, MARCHF3, MARK2, MATCAP2, MATR3, MBNL2, MCCC2, MCTS1, MCU, MESD, MIA3, MIER3, MOB3B, MPPE1, MPRIP, MRO, MTDH, MTMR3, MTMR4, MUC21, MVB12B, NACC2, NCEH1, NCOA2, NDRG1, NEK11, NEO1, NFIA, NFIX, NIPAL3, NIPSNAP2, NKAIN2, NLGN3, NLRC3, NOTCH1, NPR3, NR1D1, NUP153, NWD1, NXPE3, NXPH4, OLFML3, ONECUT2, OSBPL6, OTP, OXNAD1, P2RY1, PACSIN1, PAG1, PANK1, PAPOLG, PARVA, PAX2, PCDHB11, PCDHB5, PDE3B, PDS5A, PDZD2, PER1, PGM2L1, PHLDA1, PI15, PICALM, PITPNM3, PLCXD3, PLEKHH1, POFUT4, POP7, POU2F1, PPP1CB, PPP2R2C, PRDX3, PTAFR, PTGR3, PTP4A1, PURB, PUS7L, PYGO1, PYGO2, RAB2A, RASAL2, RBBP5, RBM17, RBMXL1, RFWD3, RGS5, RIMBP2, RNASE11, RNF144A, RNF207, RNF41, RORA, RPP25, RPS6KB1, RTKN2, RTL4, S100A7A, S1PR2, SAMD4A, SAMD8, SCAI, SCP2, SCRN3, SDHC, SDK1, SEC23IP, SEC62, SEMA6A, SEPHS1, SETBP1, SETD6, SFT2D3, SHB, SHISA6, SHISA9, SIAH3, SIK2, SLAIN2, SLC12A6, SLC31A1, SLC35E3, SLC38A4, SLC46A3, SLC4A7, SLITRK4, SLU7, SMAD4, SMIM43, SNRK, SNX30, SOCS4, SP2, SPARCL1, SPPL3, SPTSSA, SRCIN1, SREK1, SRGAP1, SRGAP2, SSR2, ST8SIA1, ST8SIA4, STAG2, STAU1, STEAP4, STK17A, STK3, STXBP5L, SYNPO2, TAB3, TAF1, TAF9B, TAFA5, TAOK1, TBL2, TCHP, TCIM, TEAD3, TEDDM1, TFAP2B, TGFB2, TGFBR3, THAP6, THAP9, THSD7A, THTPA, TLL1, TMEM132D, TMEM135, TMEM161B, TMEM182, TMEM215, TMEM242, TMEM248, TMEM255A, TMTC3, TNFRSF9, TNIP1, TNPO2, TNRC6B, TOMM20, TOP2B, TPM4, TPRG1, TRAF3, TRERF1, TRMT9B, TRPM7, TSHZ2, TTF2, TXLNG, UBE2G1, UBE2QL1, UBN2, UBXN10, ULK2, UNC5B, USP48, USP49, VDR, VIRMA, VPS45, VPS4A, VPS53, VPS54, WBP1L, WBP2, ZBTB35, ZBTB44, ZDHHC21, ZFHX2, ZFHX3, ZNF24, ZNF396, ZNF507, ZNF629, ZNF652, ZNF764, ZNF879, ZYG11B
Column: Data_Sheet_2.xlsx-Supplementary_Table_S1-Unnamed_1
Caption: miRNAs remained after filtering for loci mapping to other RNA genes (Supplementary File 1, **Table S1**)  Click here for additional data file

Genes (827): ABCA2, ABCG1, ABHD13, ACAP2, ACP3, ACTBL2, ACTL6A, ACVR2B, ADCYAP1, ADGRL1, AGFG1, AGPAT3, AGPS, AIF1L, AIMP1, AK4, AKAIN1, AKT3, ALG9, ALKBH5, ANGPTL1, ANKFY1, ANKH, ANKRD13A, ANKRD52, AP3M1, APBA2, APBB2, APPL2, ARF1, ARFIP1, ARHGAP26, ARHGAP44, ARHGAP5, ARHGEF39, ARID5B, ARL10, ARL3, ARL4A, ARL5A, ARL8B, ARMC1, ARMCX2, ARPC5, ARPP19, ASB6, ASH2L, ATAD2B, ATF7, ATF7IP2, ATG14, ATL3, ATP11A, ATP13A3, ATP2A3, ATP6V1A, ATRX, AUTS2, B3GALNT2, B4GALT6, BAHD1, BAK1, BANF1, BANP, BBX, BCAP29, BCAT1, BCL7B, BHLHE22, BICD2, BICDL2, BLCAP, BMI1, BMP3, BMP6, BMPR1A, BOD1L1, BRWD3, C17orf75, C1GALT1, C1QL3, C21orf91, C2CD2, C4orf33, CACNA1C, CACNA1E, CACNG2, CALD1, CALM1, CALN1, CAMTA1, CANX, CAPRIN1, CAVIN1, CBL, CBLL1, CBLN1, CCDC117, CCDC152, CCND2, CCR7, CD59, CDC73, CDH2, CDH20, CDK13, CDK6, CDKN1C, CEMIP2, CEP68, CERT1, CHFR, CHGA, CHIC1, CHMP4C, CHMP7, CHST8, CHTF8, CISD1, CKAP5, CKS1B, CLASP1, CLASP2, CLCN5, CMPK1, CMTM4, CNBP, CNKSR2, CNOT4, CNOT6, CNOT6L, CNOT7, COPS2, CPD, CPEB1, CPEB3, CREB5, CREBRF, CRK, CRKL, CSNK1E, CSNK1G3, CSRNP2, CSRNP3, CTPS1, CTRC, CTSB, CTSV, CUX1, CXCL14, CYBRD1, CYLD, CYRIB, CYTH1, CYTH3, DAZAP1, DBN1, DCAF10, DCAF12, DCBLD2, DCC, DCTN5, DCUN1D4, DENND5B, DESI2, DGKE, DHDDS, DHX15, DHX40, DICER1, DIP2C, DISP3, DIXDC1, DLG2, DLGAP4, DLX1, DMD, DNAJA2, DNAJC16, DNAJC3, DNER, DOK6, DPYSL3, DTNA, DUSP16, E2F1, E2F3, E2F7, ECPAS, EEF1AKMT2, EFS, EGR3, EIF2A, EIF2B1, EIF2B5, EIF4B, EIF5A2, ELAPOR1, ELL2, ELOVL6, EMILIN2, ENAH, ENPEP, ENY2, EPN2, EPO, EREG, ERMN, ESRRG, ETS2, ETV1, EVI5, EYA3, EYA4, FAM117B, FAM120C, FAM135B, FAM199X, FAM8A1, FANCF, FAR1, FBXL13, FBXO28, FBXW7, FGF9, FHIP2A, FIGN, FLNC, FLRT3, FOXM1, FOXO3, FOXQ1, FRAS1, FRMPD4, FSD1L, FUS, FUT9, FXR1, FZD3, GABPB1, GARIN3, GDAP1, GGCX, GHITM, GID4, GLIS3, GLRA3, GMCL1, GMFB, GNAI1, GNAZ, GNE, GNS, GOLGA1, GOLGA3, GOT2, GPBP1, GPR107, GPR88, GRB2, GSPT1, GSPT2, GTPBP2, GXYLT1, H3-3A, HACD3, HAPLN1, HAS3, HDAC4, HECA, HELZ, HEY1, HIC2, HIF1AN, HIPK2, HIPK3, HIVEP2, HLTF, HNRNPC, HNRNPH1, HOXA10, HOXB4, HS2ST1, HS6ST1, HSF5, HSPA4, HSPA4L, HYCC2, ICMT, ID4, IDE, IFT57, IGF1, IGF1R, IGF2, IGF2BP3, IKZF2, IL6R, ILDR2, ING5, INO80D, INSM1, IPO5, IPO7, IRAK2, IRAK3, IRF6, ITGB3, ITPK1, ITPRIPL2, JAKMIP3, KAT6B, KCMF1, KCNS3, KCTD2, KCTD9, KDM5A, KDM7A, KDSR, KIAA0825, KIAA1549, KIF26A, KIF3C, KITLG, KLF13, KLHDC10, KLHL15, KLHL36, KLLN, KMT5B, KRIT1, LAMP1, LDLRAD4, LHFPL3, LIMCH1, LIN7C, LMLN, LMO3, LNPK, LOXL3, LPIN3, LRP6, LRRC4, LRRFIP1, LRRTM1, MAGI1, MAGOHB, MAK16, MAP1LC3B, MAPK1, MAPK1IP1L, MAPK8IP3, MAPK9, MAX, MB21D2, MBD2, MBLAC2, MBNL3, MCTS1, MDK, MED21, MEGF11, MEIS2, MEX3A, MEX3B, MEX3D, MGRN1, MID1, MIDEAS, MIER1, MIER3, MINDY2, MKLN1, MLLT3, MMP16, MMP19, MMUT, MN1, MOB3B, MOB3C, MRFAP1, MRPS18B, MRPS25, MRTFB, MSANTD4, MSI2, MTAP, MTCL2, MTDH, MTF1, MTMR12, MTSS1, MYEF2, MYH10, MYL12A, MYO10, MYRF, MYT1L, MZT1, N4BP1, NAA20, NAA40, NABP1, NALF1, NALF2, NAP1L5, NCAPD3, NCDN, NDRG3, NEDD4L, NEGR1, NEK9, NEXMIF, NFIA, NIPA1, NKX2-4, NLN, NONO, NPAS2, NPC1, NPM3, NQO2, NR1D2, NR2C2, NR3C1, NRK, NRL, NRN1, NRP1, NSMF, NUFIP2, NXT2, OLA1, OLIG3, ONECUT1, ONECUT2, ORMDL2, OSBPL3, OSTC, OTUD7B, OXSR1, PAIP2B, PAK5, PALM2AKAP2, PAN3, PARD3B, PARD6B, PARD6G, PARP8, PBX1, PBX3, PCDH19, PCDH9, PCDHA1, PCDHA10, PCDHA11, PCDHA12, PCDHA13, PCDHA2, PCDHA3, PCDHA4, PCDHA5, PCDHA6, PCDHA7, PCDHA8, PCDHA9, PCDHAC1, PCDHAC2, PCGF3, PCGF5, PCMTD1, PCSK1, PCSK6, PCSK7, PDCD4, PDE10A, PDE12, PDE4D, PDK3, PDS5A, PELI2, PER2, PFKFB2, PFKM, PGR, PHC1, PHF1, PHF8, PHIP, PHOX2B, PHTF2, PI15, PID1, PIGK, PIK3R1, PLAG1, PLCG1, PLEKHA5, PLK2, PLK3, PLPPR1, PLXNC1, PNN, POLE3, POLE4, POPDC1, POU2F1, POU2F2, POU3F1, POU3F2, PPARGC1B, PPIL2, PPM1H, PPP1CB, PPP1R11, PPP1R16B, PPP1R3F, PPP2R2C, PPP2R5B, PRKAG2, PRKAR1A, PRKG1, PRPS1, PRRG1, PRTG, PSMF1, PTBP3, PTCHD1, PTEN, PTGER3, PTPRB, PURB, PYGO2, QSOX2, RAB11A, RAB14, RAB27A, RAB39B, RAB3D, RAB3GAP2, RAC1, RAD21, RAD23B, RAD9A, RAI2, RANBP2, RAP1A, RAP2B, RAP2C, RAPGEFL1, RAPH1, RASA1, RASSF8, RBBP5, RBBP6, RBFOX2, RBM24, RBM33, RBMS3, RBPJ, RCBTB2, RCN2, RELL1, RELT, RETREG1, RETREG2, RETSAT, RGS5, RGS9BP, RHOBTB3, RIMKLA, RIMOC1, RIMS4, RIT1, RMDN3, RNF125, RNF150, RPL15, RPS6KA1, RREB1, RRP1B, RSU1, RUNX1, RUNX1T1, RUSF1, RXRA, RYR3, S1PR1, SALL2, SAMD4A, SAP30L, SASH1, SAT1, SATB2, SCAI, SCOC, SDHC, SDK1, SEC24A, SEC63, SECISBP2L, SELENON, SEMA3A, SEMA7A, SENP5, SERBP1, SESN2, SESTD1, SETD6, SF3A3, SF3B3, SFMBT1, SGCB, SH2B3, SH2D4B, SH3KBP1, SH3RF1, SHB, SHISA7, SHLD1, SHMT1, SHTN1, SIAH2, SIN3A, SIX2, SKAP2, SKIDA1, SLC17A5, SLC22A3, SLC25A12, SLC25A36, SLC28A3, SLC35C1, SLC38A1, SLC38A2, SLC48A1, SLC5A3, SLC6A6, SLC6A8, SLC71A1, SLC7A14, SLCO1A2, SLITRK3, SMAD4, SMAP1, SMAP2, SMARCC1, SMARCD2, SMARCE1, SMG1, SMG7, SMIM15, SMU1, SMURF1, SND1, SNTB1, SNTB2, SNX16, SOBP, SORBS2, SORCS1, SOX4, SP1, SPATA18, SPCS2, SPOPL, SPTLC2, SPTSSA, SRCAP, SREK1, SREK1IP1, SRGAP2, SRRM1, SRRM4, SRSF7, SSPN, ST3GAL1, ST6GAL2, STAG2, STIM2, STK24, STK4, STRN, STUM, STX3, SUPT16H, SUPT7L, SUSD6, SUZ12, SWAP70, SYNCRIP, SYNGR2, SYNM, SYT11, TAL1, TAMALIN, TANC1, TANC2, TAOK1, TASOR, TASOR2, TBC1D15, TBL1X, TBL1XR1, TBX2, TC2N, TENT4B, TENT5B, TFAP2B, TFAP2C, TFCP2, TFCP2L1, TGFBR1, TGFBR2, TGOLN2, THSD7A, THUMPD3, TIMM8B, TIPARP, TLK2, TLL2, TMCC1, TMEM106B, TMEM108, TMEM121B, TMEM151B, TMEM167B, TMEM43, TMEM47, TMEM64, TMT1A, TNKS, TNKS2, TNPO1, TNRC6B, TNRC6C, TOMM70, TOR1AIP2, TP73, TPBG, TPD52, TPD52L2, TPM3, TRAF7, TRAPPC8, TRIAP1, TRIM32, TRIM36, TRIM41, TSC1, TSC22D3, TSC22D4, TSHZ3, TSPYL5, TUBA8, TWF1, UBE2D3, UBE2Z, UBXN4, ULK1, UNC5A, UNKL, USP12, USP14, USP44, USP46, VDAC1, VGLL3, VIM, VKORC1L1, VLDLR, VPS13D, VPS36, VPS37B, VPS39, VPS45, VSTM4, WAC, WARS2, WDR1, WDR3, WDTC1, WIPF3, WLS, WNK1, WTAP, WWC2, WWTR1, XIAP, XKRX, XPO1, YAF2, YES1, YIPF5, YIPF6, YOD1, YTHDF1, YWHAG, YWHAQ, YWHAZ, ZBTB33, ZC3H12C, ZC3H7B, ZCCHC2, ZCCHC8, ZDHHC15, ZDHHC21, ZDHHC3, ZFHX4, ZFP36L1, ZFP91, ZIC3, ZMAT3, ZMIZ1, ZNF148, ZNF267, ZNF275, ZNF280C, ZNF281, ZNF3, ZNF398, ZNF451, ZNF512, ZNF516, ZNF652, ZNF664, ZSWIM6
Column: Data_Sheet_2.xlsx-Supplementary_Table_S1-Unnamed_2
Caption: miRNAs remained after filtering for loci mapping to other RNA genes (Supplementary File 1, **Table S1**)  Click here for additional data file

Genes (108): ABHD18, ALDOC, ANGPT4, ANXA2, APOL6, ARL6IP1, ARPC5, ATP13A3, BCAN, BCL2L1, BCL3, C11orf24, CACNA1C, CASP9, CCDC39, CCNI, CDC42, CDK5R1, CDKN1A, CERS2, CHCT1, CHMP3, CMTM4, CNN2, COL1A1, DCAKD, DYNLT2B, EFHD2, EGFL7, EGFR, EMID1, FAM120C, FBN1, FHIP2A, FOSL2, FSCN1, FTL, GSTP1, H2AC20, HCN2, HCN4, IBA57, IGF1R, IP6K1, ITPKB, KCNH2, KCNQ1, KRT7, LASP1, MC2R, MCL1, MLEC, MMP14, MSN, MYPN, NCDN, NFAM1, NR4A2, PACS2, PDE1A, PDLIM5, PER2, PIGR, PIK3R2, PKM, PLEKHA3, PLEKHG2, PNP, PRDM16, PRELID1, PRRT2, PSMC4, PSMG1, PTMA, RBMXL1, RFFL, RFT1, RGS3, RHOQ, RNF103-CHMP3, RNF168, SEC61B, SENP1, SERPINH1, SESN2, SESN3, SFTPB, SGMS2, SMIM14, SNX30, SNX33, SP1, SUPT16H, SYAP1, TAGLN2, THBS2, TMEM59, TPM1, TRIM71, TXNRD3, UBA2, UCP2, UGT2B10, VEGFA, VKORC1, ZBTB37, ZFP28, ZMAT4
Column: Data_Sheet_2.xlsx-Supplementary_Table_S1-Unnamed_3
Caption: miRNAs remained after filtering for loci mapping to other RNA genes (Supplementary File 1, **Table S1**)  Click here for additional data file

Genes (73): AKIP1, AQP6, ASB6, ATP6V0E1, BARHL1, BAZ2B, CCDC122, CDH7, CEP57L1, CPLX1, CRX, CSTF1, DENND6B, DNA2, EGR3, ELP2, EPG5, FXYD1, GPAT4, GRIN1, HOOK3, IRAK3, JUN, KDM6B, KLLN, MACF1, MALL, MAST3, MBOAT1, MDM4, MED28, MPIG6B, NCOR2, NICN1, NOL9, ORAI2, PEAK3, PITX1, POPDC1, POU3F1, PTCHD1, PTDSS2, PTGIS, RALGAPB, RBM22, RBMS2, RHOB, RPL24, SEPTIN6, SLC12A5, SPPL2A, SRPX2, SSR3, STIL, STX4, SVIP, TAF1, TRAF3, TRIOBP, TRMT9B, TULP1, ULBP3, VAV3, WDR1, YES1, YIPF4, YME1L1, ZBTB8B, ZKSCAN3, ZMYM1, ZNF107, ZNF426, ZNF490
Column: Data_Sheet_2.xlsx-Supplementary_Table_S1-Unnamed_4
Caption: miRNAs remained after filtering for loci mapping to other RNA genes (Supplementary File 1, **Table S1**)  Click here for additional data file

Genes (38): AGBL4, APPBP2, ATP13A4, BMP8A, BPNT1, C10orf71, CAMK2N2, CCM2L, CCNF, CCNY, CXCR5, DUSP22, ESPN, FANCA, H2AC12, HTT, ISOC2, LHFPL3, LRRC27, MIPOL1, NF2, NPY4R, NRXN2, PRPS1L1, RAB22A, RAB9A, RCC2, RUNX1, SACK1C, SDF4, SH2B1, SP1, TAF6L, TPM3, UGT8, VEGFA, WASF2, ZNF490
Column: Data_Sheet_2.xlsx-Supplementary_Table_S1-Unnamed_5
Caption: miRNAs remained after filtering for loci mapping to other RNA genes (Supplementary File 1, **Table S1**)  Click here for additional data file

Genes (187): AADACL3, ABHD10, ABHD2, ABRAXAS2, ACOT9, ACSL6, AGK, AIFM2, ANKRD52, ANKRD65, ANTXR2, APLN, ASPA, ATP1B3, ATP5F1B, ATXN1L, BACH1, BCL2L13, BCL2L2-PABPN1, BLTP3B, BNC2, BSND, BTN3A2, C18orf32, C3orf52, CAMK4, CBS, CCDC43, CD68, CDH8, CERT1, CES2, CLNK, CMKLR1, CMTM6, COA4, CYYR1, DCTN6, DDX3X, DR1, DSE, DYNLL2, EBAG9, EEIG2, EMX2, ENAH, EPB41L1, EPDR1, EREG, FAM20B, FAM217B, FAM229B, FAM9C, FKBP14, FRAT2, FZD2, GABARAPL1, GANAB, GJD3, GNG2, GPATCH2L, GPR158, GUCA1B, HARS1, HNRNPUL1, IFNAR2, IGF1R, IL2RA, IPO11, KCNQ3, KDM5B, KIAA1958, KIF26B, KRABD4, KRTAP19-1, LEMD2, LRRC38, LSAMP, LYRM7, MAPK14, MBNL1, MCU, MED8, MEX3A, MGAT5, MIX23, MRPS27, MUC17, MYO1F, MYOCD, NCKAP1, NEGR1, NEURL1, NEURL1B, NLRP12, OTUB2, PABPN1, PADI2, PAFAH2, PALM2AKAP2, PAOX, PERP, PHF20L1, PITPNM3, PM20D2, POU2F1, PPP3R1, PSTPIP1, PTMA, PTPRB, PXMP4, RAB11B, RABIF, RABL2A, RABL2B, RAPGEF6, RBM41, RCC2, RGS6, RNF128, RPAP2, RPS26, RTL8C, RUNDC3B, SDK2, SEMA4G, SERPING1, SGTB, SKIDA1, SLC12A3, SLC1A1, SLC25A32, SLC25A44, SLC46A1, SLIT1, SP9, SPATA2, SSBP2, STC2, STMN1, TBC1D13, TECPR2, TESMIN, TET3, TFAP2A, TGFBI, TIGAR, TMEM233, TMEM44, TMEM50A, TMEM87B, TNPO3, TNRC6C, TRUB2, TSPAN11, URM1, WASF2, WNK2, ZCCHC24, ZDHHC22, ZFP1, ZNF107, ZNF138, ZNF148, ZNF202, ZNF22, ZNF254, ZNF266, ZNF398, ZNF426, ZNF431, ZNF440, ZNF468, ZNF48, ZNF487, ZNF500, ZNF525, ZNF584, ZNF625, ZNF638, ZNF669, ZNF675, ZNF732, ZNF772, ZNF791, ZNF83, ZSCAN22
Column: Data_Sheet_2.xlsx-Supplementary_Table_S1-Unnamed_8
Caption: miRNAs remained after filtering for loci mapping to other RNA genes (Supplementary File 1, **Table S1**)  Click here for additional data file

Genes (37): ABCF2, ACTR1A, C2orf72, CMIP, CNIH1, CXCL10, EFHB, EID2, FEM1B, GTF2E1, HPS4, HSP90AA1, KCNE4, KDELR2, MDM2, MTAP, OR7D2, PKIA, POLR2F, POLR3K, PXMP4, RBM8A, SC5D, SLC11A2, SLC35F6, SYNCRIP, TM4SF19, TMEM50B, TRAF1, TUBD1, YOD1, YWHAE, YY2, ZC3H12C, ZNF525, ZNF621, ZNF703
Column: Data_Sheet_2.xlsx-Supplementary_Table_S1-Unnamed_9
Caption: miRNAs remained after filtering for loci mapping to other RNA genes (Supplementary File 1, **Table S1**)  Click here for additional data file

Genes (30): ADO, CAPS2, CCNL2, CPEB1, CSNK2A1, CTXN1, DMGDH, HOXC5, MICOS10, NACC2, NCKAP5, NSG2, ONECUT2, OTP, PGM2L1, PRICKLE2, PTPRU, RAP1B, RLIM, SCRT2, SLC32A1, SLIT1, SNN, SON, TYRO3, VSNL1, ZNF275, ZNF282, ZNF385A, ZNF608
Column: Data_Sheet_2.xlsx-Supplementary_Table_S1-Unnamed_10
Caption: miRNAs remained after filtering for loci mapping to other RNA genes (Supplementary File 1, **Table S1**)  Click here for additional data file

Paper: PMC6823203
